Paper: PMC7926180
Source: Rummagene, which extracts columns of genes from supplementary tables. Genes are given as human symbols even where the study used another organism, and not in the table's order.

Column: bsr-41-bsr20192668.nxml--Gene
Caption: detection system (Applied Biosystems, Foster City, CA, U.S.A.). All primer sequences were listed in **Table 1**  Primers used for real time RT-PCRGAPDHRUNX-2OCNALPOPNCOL1A1IL-10COX-2TNF-α
Genes (6): PTGS2, SPP1, BGLAP, COL1A1, GAPDH, IL10
